Paper: PMC6829948
Gene lists read by software from the paper's tables and supplementary files (Rummagene). Names were converted to human gene symbols, whatever the organism studied; row order is not kept.

Column: 12864_2019_6156_MOESM7_ESM.xlsx-Sheet1-Unnamed_2
Caption: K. Four hundred forty-three genes were obtained, some of which are shown in Fig. **7**  Additional file 7: Table S7. The lncRNA-up and down genes network
Genes (37): CLEC16A, IFIT2, ZMYND11, TM9SF3, TOPORS, IFIT5, IFIT1, KIF24, ZNF132, SYT12, ACO1, ISLR, MTMR1, TNFRSF9, UBAP1, METRNL, FADD, LIPA, MTM1, CKS2, SLC16A12, PIK3AP1, ZNF584, PML, DDAH1, CD99L2, RIGI, S1PR3, CH25H, RHOD, STOML1, NUDT2, SPMIP6, NDUFB6, LOXL1, PARK7, EDN1

Column: 12864_2019_6156_MOESM8_ESM.xlsx-Sheet1-Table_S8_The_interactions_of_differential_expression_mRNAs
Caption: calculation of minimum free energy (MFE) through thermodynamics structure. The result showed that lncRNA TCONS_0005**8**  Additional file 8: Table S8. The interactions of differential expression mRNAs
Genes (104): RPL27A, UNC93B1, TOR3A, XAF1, TRIM21, CMPK2, UMPS, ISG20, EGR1, LIPG, IDO1, CD86, IRF2, IL15RA, ANAPC1, RIGI, OASL, PARP12, CXCL10, VCL, ZBP1, DHX58, PARP9, OPTN, CCL5, CD274, MAP3K8, USP18, GBP2, ZNFX1, MX2, KLF2, SP110, HNRNPK, ASNS, IRF9, ATF3, STK11, TIMP1, OAS1, PYGL, IFIT2, TNFSF10, CFH, TAP1, HERC5, IFITM1, PSMF1, TREX1, HIP1R, SMCHD1, CCL2, RPL19, LGALS9, SAMD9, SSB, IFIT5, EIF2AK3, DTX3L, A4GNT, KDM6A, RNF14, TRANK1, IFI44, CGA, UBA7, RNF19B, PSMB9, NFKBIZ, WNT9A, IFIT1, SLC25A28, CCL20, TLR3, EIF2AK2, IRF7, UBE2L6, THY1, OAS2, GBP6, ARHGAP6, IRF1, BATF2, ABL2, IFNB1, VCPIP1, ATAD1, JUN, ETV6, PSME1, EDN1, TNFAIP3, ADGRG5, IFI44L, NMI, DDX60, GNG11, CYP24A1, IL6, B2M, GBP1, CASP4, UBD, TRIM25

Column: 12864_2019_6156_MOESM8_ESM.xlsx-Sheet1-Unnamed_1
Genes (114): PTK7, OAS2, CNOT2, CFH, OLR1, CD274, STN1, UNC93B1, OPTN, GMPR, GNG11, OASL, TIMP1, CUL9, TRIM21, PSMB9, DHX58, VCPIP1, LGALS8, NFKBIZ, IFIT1, SETX, CA9, TRIM25, DTX3L, IRF1, ASNS, PYGL, IL6, HERC5, NMI, LIMS1, CCL2, IFITM1, RPL27A, NKX3-1, RNF14, IARS1, MX2, CASP4, TRANK1, RELL1, NFKBIA, CXCL10, LMO2, IFNL3, ZFPM2, RIGI, ITPR2, ANAPC1, STAT2, EIF2AK2, ABL2, EGR1, TLR3, XAF1, FUNDC1, LZTS3, SMCHD1, EDN1, EFEMP2, MNDA, SAMD9, IFI44L, GBP4, UBE2L6, TNFAIP3, MUC4, ZBP1, GBP1, UBA7, CDHR4, DDX60, IFI44, N4BP1, IFIT5, ERAP1, PPP1R15A, IRF2, PARP12, PARP9, SP110, IRF7, ISG20, SCAND1, CMPK2, SHISA5, SSB, PSME1, PML, IDO1, PSMF1, RBMS2, THY1, ERAP2, TAP1, EIF2AK3, RNF19B, TRIM26, OAS1, ATAD1, CCL5, ZNFX1, IFNB1, ATF3, GBP2, USP18, LEPROT, B2M, LGALS9, IRF9, BID, BATF2, RPL19

Column: 12864_2019_6156_MOESM6_ESM.xlsx-Sheet1-Unnamed_1; 12864_2019_6156_MOESM6_ESM.xlsx-Sheet2-Unnamed_0
Caption: RNA-binding motifs. Three hundred seventy-two lncRNA-protein interactions were predicted for differentially expressed lncRNAs (Fig. **6**)  Additional file 6: Table S6. The lncRNA-proteins regulation network
Genes (26): VIM, RNASET2, IRF1, SARM1, DES, MYC, SNRPE, NEFM, FGF7, SFTPD, TP53, DDX4, C7, KDM5C, WT1, KLF9, TXNRD1, RXRG, FASTKD4, MYH2, QKI, FBN1, DDX39B, ID2, NEFL, ID4
